Paper: PMC11471139
Source: Rummagene, which extracts columns of genes from supplementary tables. Genes are given as human symbols even where the study used another organism, and not in the table's order.

Column: mmc1.xlsx-Sheet1-Unnamed_4
Genes (132): ACTA2 ACTC1 ACTN2 ADAM12 ADAMTS8 ADM2 ALX1 AMOTL1 ANKRD1 ANPEP ASS1 BCL6 BMP10 BOC C3 CADM3 CCBE1 CCDC141 CDH11 CDH5 CDKN1C CFC1 CLSTN2 CLU CNTNAP2 COL13A1 COL1A1 COL5A1 COL6A6 COL9A3 CPLANE1 CSRP1 CSRP2 CYP1B1 CYP26A1 DAB1 DCDC2 DDIT4 EGFLAM EOMES EPHB6 ETS1 FGF10 FLRT3 FOXA1 FOXC2 FREM2 GLI2 GRHL3 HABP2 HAND1 HAS2 HES1 HHEX HMCN1 HMGCS2 HNF1B HPGD HPN HSPB7 IGFBP3 IGFBP5 IHH JCAD KIF5C LDB3 LDLR LEF1 LRRC32 MAFB MAP1B MEF2C MFAP4 MMP2 MRC2 MYH6 MYOCD NCAM1 NDNF NEXN NKX3-1 NR2F2 NRXN3 NTN4 ODC1 OLFML2A PAPLN PCDH10 PCDHGA10 PCDHGB7 PCSK9 PDGFRB PDLIM5 PECAM1 PLCB1 PLP1 PLSCR1 POPDC2 PTCH1 RAMP2 RELN RFX7 RHOB RIPOR2 ROBO2 SDK1 SDK2 SEMA3E SEMA6D SLC39A5 SLC7A11 SMARCD3 SMOC1 SMYD1 SNAI2 SPOCK2 SVEP1 TBX5 TEK TFAP2A TIE1 TNNT1 TNNT2 TPM1 TUBA1A TUBB2B TWIST1 UNC5D VIM VTN ZBTB16 ZIC3

Column: mmc1.xlsx-Sheet1-Unnamed_11
Genes (151): ACTA1 ACVR2B ADAMTS1 ADAMTS18 ADAMTS19 ADGRA2 ADGRG1 AHSG ALPL AMBP ANPEP ANXA2 APELA APLNR AXIN2 BMP10 BMP4 BMPER BNIP3 BTG2 CCDC80 CCN1 CCN2 CDC42EP1 CDH3 CDH6 CELF2 CFC1 CHRM2 CHST11 CLDN1 CNTNAP2 COL11A1 COL11A2 COL1A1 COL1A2 COL3A1 COL4A6 COL5A1 COL6A3 CRIP1 CRYAB CX3CL1 CXCR4 DCC DES DMD DPP4 EDIL3 EFNB2 EFS EMILIN1 EPHA3 EPHB2 EPOR FAT3 FAT4 FBLN2 FBN1 FGF12 FGFR1 FOXC1 FOXH1 FREM2 FZD4 GATA3 GDF6 GJA5 GLI3 GPC3 HABP2 HAND1 HAPLN1 HIF3A IGDCC3 IHH IL32 ISL1 ITGA2 ITGA9 ITPR1 JCAD KDR KIT KITLG LAMB2 LEF1 LRP4 LSAMP MEF2C MFAP4 MMP2 MPZL2 MSX1 MSX2 NCAM1 NECTIN1 NFIA NID2 NLGN2 NRXN1 NRXN3 OSR1 P2RY1 P4HA1 PCDH18 PCDH7 PCDHGA10 PDLIM1 PKD1 PLAU PLEKHG4B PLN PODXL POPDC1 POSTN PTCH1 RBP4 RELN RIPPLY3 RSPO3 RYR2 SALL1 SAT1 SCUBE3 SDK2 SERPINE1 SERPINF2 SFRP5 SHH SLC39A5 SOX9 SPHK1 SPOCK1 SPON1 STAT1 STRA6 SVEP1 TBX2 TBX3 TCAP TGFB2 TMPRSS6 TNC TNFRSF12A TTN TTYH1 TYRO3 VTN WNT11 WNT2
